Source: Rummagene, which extracts columns of genes from supplementary tables. Genes are given as human symbols even where the study used another organism, and not in the table's order.

Genes (41): AGBL4, APC, ATM, AXIN2, CASP3, CCNA1, CCND2, CDK8, EGFR, ERBB2, ERBB3, ERBB4, ETS2, FGF23, FGF6, FGFR1, FHIT, GMDS, HGF, HNF4A, IGF1R, IGF2, IRS2, KLF5, LRRN3, MACROD2, MAP2K4, MET, MSH2, MYC, NAALAD2, PDE4D, PRKG1, PRKN, PTEN, SMAD3, SMAD4, TCF7L2, TP53, VEGFA, WWOX
Column: NIHMS722223-supplement-7.xlsx-Table_6-Table_6_Adjusted_P_values_for_enrichment_in_selected_copy_number_counts_across_CMS_groups
Caption: of somatic copy number alterations (SCNAs) (Fig. 3a–c and e, Supplementary Tables 5 and **6**)

Genes (213): AARS2, ABCB1, ABL1, ACVR1B, ADAM10, ADCY1, AFDN, AHNAK2, AK9, AKAP9, AKT1, AMPH, ANAPC1, ANKRD12, APAF1, APC, AR, ARHGAP32, ARHGAP35, ARHGEF6, ARID1A, ARID2, ARID5B, ASPM, ASXL1, ATM, ATR, ATRX, AXIN2, B2M, BARD1, BCLAF1, BCOR, BLM, BLTP1, BLTP3B, BRAF, BRCA1, BRCA2, CAD, CASP8, CDC73, CDH1, CDK12, CFH, CHD4, CHD8, CHEK2, CIC, CLIP1, CLTC, CLTCL1, COL18A1, CRTC1, CSDE1, CTCF, CTNNB1, CTNND1, CUL1, CYLD, DHX9, DICER1, DMD, DNMT3A, DOCK2, EGFR, ELF3, EP300, ERBB2, ERBIN, ERCC2, ESR1, EZH2, FANCA, FBN2, FBXO11, FBXW7, FES, FGFR2, FGFR3, FN1, GATA3, GNAS, GOLGA5, GPHN, HGF, HLA-A, HLA-B, HMGXB4, HUWE1, IDH1, IRS2, ITGA6, JAK2, KALRN, KDM5C, KDM6A, KIFC3, KIT, KMT2A, KMT2C, KRAS, LCP1, LEPR, LIFR, LRRK2, LZTR1, MAP2K4, MAP3K1, MAP3K3, MAP3K4, MAPK8IP1, MAST2, MATK, MDC1, MECOM, MED12, MED13, MED17, MEF2A, MLLT10, MLLT3, MMP2, MN1, MTOR, MYB, MYH9, NAV3, NCOA3, NCOA4, NCOR1, NCOR2, NEB, NEDD4L, NF1, NIN, NLRP3, NONO, NOTCH1, NR4A2, NRAS, NSD1, NSD2, NSD3, NUMA1, NUP214, NUP93, NUP98, PABPC1, PBRM1, PCBP1, PCM1, PDGFRA, PHLDA1, PIK3CA, PIK3CG, PIK3R1, PLCG1, PLEC, POTEF, PPP2R1A, PRKCD, PRPF8, PTEN, PTPN11, RAD21, RANBP2, RASA1, RB1, RBMX, RNF213, RNF43, RPGR, RPL22, RXRA, SETD2, SF3B1, SIN3A, SMAD2, SMAD4, SMARCA4, SMC1A, SMC3, SOS1, SPEN, STAT3, SYNE1, TAF1, TBX3, TCF12, TCF7, TCF7L2, TET2, TGFBR2, TGIF1, TJP2, TOP3A, TP53, TP53BP1, TPR, TRIM7, TRIO, TRIP11, TSC2, WRN, WT1, ZFHX3, ZFP36L2, ZMYM2, ZNF132, ZNF300, ZNF814, ZNF91
Column: NIHMS722223-supplement-9.xlsx-Table_8-Table_8_Adjusted_P_values_for_enrichment_in_cancer_drivers_mutations_across_CMS_groups
Caption: found clear enrichment of certain mutations within subtypes (Fig. 3d, Supplementary Tables 5 and **8**)

Paper: PMC4636487
